Gene lists read by software from the paper's tables and supplementary files (Rummagene). Names were converted to human gene symbols, whatever the organism studied; row order is not kept.

Genes (9): C12orf57, C2, C3, C4A, C5, C6, C7, C9, SUPT20H
Column: 41467_2018_8247_MOESM3_ESM.xlsx-Supplementary_Data_1-Unnamed_6
Caption: We performed scRNA-seq on unsorted cells from wound dermis **1**  Supplementary Data 1

Paper: PMC6368572
